Paper: PMC7072192
Gene lists read by software from the paper's tables and supplementary files (Rummagene). Names were converted to human gene symbols, whatever the organism studied; row order is not kept.

Column: cells-09-00275.nxml--Gene
Caption: by comparative cycle threshold method [52]. The primer targets for genes are listed in **Table 2**  Primer sequences for quantitative real-time PCRITPR1ITPR2ITPR3STIM1Orai1GAPDHNEDD4L
Genes (6): GAPDH ITPR1 ITPR2 ITPR3 NEDD4L STIM1
